Paper: PMC9747642
Gene lists read by software from the paper's tables and supplementary files (Rummagene). Names were converted to human gene symbols, whatever the organism studied; row order is not kept.

Column: main.pdf-2-Target; main.nxml--Target
Caption: Expression data for human tissues were generated with quantitative PCR using TaqMan probes (**Table 1**)  TaqMan assay probes for qPCRrs870142rs16835979rs6824295STX18-AS1NKX2-5GATA4MSX1TBX5ISL1STX18SOX2IPO8
Genes (8): MSX1 STX18 NKX2-5 SOX2 TBX5 IPO8 ISL1 GATA4
